Paper: PMC9556892
Gene lists read by software from the paper's tables and supplementary files (Rummagene). Names were converted to human gene symbols, whatever the organism studied; row order is not kept.

Column: fphar-13-1009705.nxml--Target_gene
Caption: 20 targets visualized, with the abscissa as the degree of each target (Figure 5B; **Table 3**)  Top 20 key targets of Huangqi Jianzhong decoctionALBIL-6AKT1IL-1BJUNMMP9CASP3PTGS2STAT3CXCL8HIF1AEGFRMAPK3CTNNB1IL-10MYCPPARGCCND1MMP2HSP90AA1
Genes (19): AKT1, ALB, CASP3, CCND1, CTNNB1, CXCL8, EGFR, HIF1A, HSP90AA1, IL10, IL6, JUN, MAPK3, MMP2, MMP9, MYC, PPARG, PTGS2, STAT3
